Gene lists read by software from the paper's tables and supplementary files (Rummagene). Names were converted to human gene symbols, whatever the organism studied; row order is not kept.

Genes (1113): A2M, AASS, ABAT, ABCB9, ABCC12, ABCD2, ABCD3, ABHD3, ABHD4, ABR, ACAA2, ACAD11, ACADL, ACADM, ACADSB, ACADVL, ACKR4, ACOT11, ACOT2, ACOX1, ACSBG1, ACSF2, ACSL6, ACSS1, ACSS2, ACTR3B, ACVR1C, ACYP2, ADAMTS19, ADAMTS3, ADAMTS5, ADAMTS6, ADCY2, ADCYAP1R1, ADD3, ADGRB3, ADGRG1, ADHFE1, ADK, ADORA2B, ADRA2A, AFF1, AGBL2, AGFG2, AGL, AGPAT3, AGPAT5, AGRN, AGT, AHCYL1, AHCYL2, AIFM3, AK4, AK7, AKT2, ALDH1A1, ALDH1L1, ALDH4A1, ALDH5A1, ALDH6A1, ALDH7A1, ALDOC, ALMS1, ALPK1, ALPK3, ALPL, ALS2CL, AMER2, AMIGO3, AMOT, AMPD2, AMT, ANKRD16, ANKRD40, ANKRD9, ANXA9, AOX1, AP4E1, APOE, APPL2, AQP4, AQP9, ARAP2, ARHGAP21, ARHGAP32, ARHGAP42, ARHGAP5, ARHGEF12, ARHGEF18, ARHGEF26, ARHGEF33, ARID4A, ARL9, ARNT2, ARRDC3, ASPG, ASTE1, ASXL2, ATAD2B, ATF7, ATL2, ATP13A4, ATP1A2, ATP1B2, ATP2B4, ATR, ATXN7, AXIN2, AXL, B4GAT1, BAALC, BAG3, BBOX1, BCAN, BCAR3, BCKDHA, BCL2, BCL2L12, BCL2L15, BDH2, BDKRB2, BDNF, BHLHE40, BLTP2, BMAL1, BMAL2, BMPR1A, BMPR1B, BMS1, BOC, BOLA3, BTAF1, BTBD17, BTD, C2CD4B, C3orf52, C4A, C5orf15, CA2, CA3, CA5B, CA8, CAMK2G, CAP2, CAPN11, CAPNS1, CAPS2, CAPSL, CAPZB, CARMIL1, CASKIN1, CASP8AP2, CAT, CATSPER2, CBLB, CBR3, CBS, CBX5, CCDC121, CCDC138, CCDC157, CCDC18, CCDC3, CCDC60, CCDC80, CCDC88C, CCDC90B, CCN1, CCNA1, CCND2, CCNO, CCP110, CD247, CD38, CD44, CDC42EP1, CDC42EP4, CDH2, CDK11A, CDK5RAP2, CECR2, CELSR1, CENATAC, CEP350, CEP43, CFAP100, CFAP184, CFAP263, CFAP418, CFAP43, CFAP44, CFAP52, CFAP65, CHD2, CHD6, CHD9, CHRDL1, CHST1, CHST2, CHSY1, CIDEB, CIMAP1A, CKAP5, CLCC1, CLDN10, CLDN20, CLEC16A, CLK2, CLU, CLYBL, CMBL, CMTR2, CNN1, CNN3, CNTD1, CNTFR, COL4A5, COPRS, CORO2B, COX10, COX6B1, CPE, CPM, CPT1A, CPT2, CRB2, CREB3L4, CROT, CRTC3, CRYM, CSDC2, CSGALNACT1, CSPP1, CTBP2, CTDSPL, CTH, CTNNBIP1, CTNND2, CUL7, CWC22, CWF19L2, CYBRD1, CYP1B1, CYP4F12, CYP4F8, CYP7B1, DAAM2, DAG1, DAGLA, DBI, DBX2, DCLK1, DCLK2, DCTN1, DDB2, DDHD1, DDIT4L, DDO, DDR2, DDT, DECR1, DENND4C, DEUP1, DGKB, DHCR7, DHRS1, DHRS4, DHTKD1, DHX32, DIO2, DLG5, DLGAP1, DLK1, DMD, DMP1, DNAI1, DNAI3, DNAI4, DNAJC25, DNALI1, DOCK1, DPF3, DPY19L3, DRC10, DRP2, DTNA, DYNC2H1, DYNC2I1, DYNLRB2, DZIP1L, ECH1, ECHDC1, ECHDC2, ECHDC3, ECI2, EDIL3, EDNRB, EEA1, EEPD1, EFNA4, EGF, EGFL6, EGFR, EHBP1, EHHADH, EIF4G3, ELMO2, ELMO3, ELOVL2, ELOVL5, EMP2, ENKUR, ENTPD2, EPB41L5, EPHB3, EPHX2, ERBB2, ERBIN, ETAA1, ETFA, ETFDH, EVC, EVC2, EVI5, EXD1, EZR, F3, FABP5, FABP7, FADS2, FAM117A, FAM120C, FAM135A, FAM13C, FAM168A, FAM171B, FAM181A, FAM181B, FAM184A, FAM20A, FAM216B, FAM76B, FARS2, FAT1, FBP2, FBXO2, FDFT1, FGA, FGD4, FGD6, FGF1, FGF2, FGFBP3, FGFR1, FGFR2, FGFR3, FHL1, FICD, FJX1, FKBP9, FLNC, FLOT2, FMN2, FMO1, FMO4, FNDC5, FOS, FOSB, FOXR2, FOXRED1, FRAS1, FREM2, FRMPD1, FUT9, FXYD1, FZD10, FZD2, GABBR1, GABBR2, GABPB2, GABRA4, GABRB1, GABRG1, GADD45G, GALNT4, GAREM1, GAREM2, GAS1, GASK1A, GCDH, GCNT4, GCSH, GDPD2, GFAP, GJA1, GJB6, GLB1L, GLDC, GLI1, GLI2, GLI3, GLIS3, GLUD1, GNAO1, GOLGB1, GPAM, GPATCH2, GPC4, GPC6, GPD2, GPM6A, GPM6B, GPR156, GPR179, GPR19, GPR3, GPR37L1, GPR63, GPRC5D, GPT, GPX8, GRAMD4, GREB1, GRHL1, GRIN2C, GRK3, GRM3, GRM5, GSG1L, GSTK1, GSTM3, GSTM5, GSTZ1, GUCY1A1, GULP1, GYS1, H3C11, H3C4, HACD2, HACD3, HACL1, HADH, HADHA, HAPLN1, HDHD5, HECTD2, HEPACAM, HERC6, HES5, HEY2, HGF, HHIPL1, HIF3A, HIGD1A, HMGCR, HMGN1, HOGA1, HS3ST3A1, HS3ST3B1, HSD11B1, HSPA2, HTRA1, HYAL1, ID3, ID4, IDI1, IFT122, IFT140, IGDCC4, IGF2BP3, IGFBP2, IGFBP5, IGSF1, IKBIP, IL15RA, IL17RD, IL18, IL33, IL6ST, IMMT, IMPA2, IMPG2, INCA1, INO80D, INSIG1, INTU, IQCK, IQUB, IRS2, ITGA2, ITGA6, ITGA7, ITIH3, ITM2C, ITPKB, ITPRID2, ITSN1, IVD, IYD, JADE1, JAK1, JAM2, JUN, KALRN, KANK2, KBTBD11, KCNC4, KCNE5, KCNJ10, KCNN3, KCTD14, KCTD5, KDM5D, KIDINS220, KIF18A, KIF1B, KIF1C, KIF24, KIRREL2, KLF15, KLF4, KLHL25, KMT2C, KRTAP7-1, KYAT3, L2HGDH, L3HYPDH, L3MBTL3, LAMA2, LARGE2, LATS1, LCA5, LCAT, LCLAT1, LDOC1, LENEP, LENG8, LENG9, LGALS12, LGALS4, LGALSL, LGI4, LGR4, LGR6, LHCGR, LHFPL6, LIFR, LIMCH1, LIMD1, LINGO1, LIPG, LIPT1, LIX1, LONRF3, LOXL1, LPIN3, LPP, LRCH3, LRIG1, LRP4, LRRC23, LRRC38, LRRC52, LRRC8A, LRRK2, LRTM2, LTBP1, LXN, LYRM4, MAGT1, MAMDC2, MAMDC4, MAOB, MAP2, MAP4, MAP7D3, MAPK4, MARCHF2, MARS2, MASP2, MAST4, MAVS, MBOAT2, MCC, MCEE, MCRIP2, MDM4, MDN1, MED12, MED12L, MED7, MEGF10, MFAP3L, MFGE8, MGA, MGST1, MICAL1, MICALL2, MID1IP1, MIER3, MKS1, MLC1, MMAB, MMD2, MMP14, MMUT, MORC3, MPC1, MPDZ, MRAS, MSI2, MSMO1, MSX2, MTERF1, MTERF4, MTHFD1, MTM1, MTMR11, MTX3, MYH11, MYH14, MYH15, MYH6, MYLK2, MYO10, MYO19, MYO6, MYOM3, MYORG, MYRIP, NAA16, NACC2, NADK, NADK2, NAPRT, NAT2, NAT8, NCAM1, NCAN, NCKAP5, NDE1, NDP, NDRG2, NEK8, NEXN, NFXL1, NGEF, NHERF1, NHSL1, NIPAL1, NLRX1, NMB, NME7, NOTCH1, NOTCH2, NOTCH3, NPAS2, NPAS3, NPFF, NPHP3, NPHS1, NPS, NQO1, NR1D1, NR2E1, NR2F1, NR3C2, NR4A1, NR4A2, NR4A3, NRARP, NRCAM, NRXN1, NSDHL, NTMT2, NTRK3, NTSR2, NUDT12, NUDT19, NUDT2, NUDT7, NUP93, NVL, NWD1, NXPE4, OAT, ODF2L, OLFML1, OLFML2A, OPLAH, OPTC, OR2H2, OSR2, OTX1, OVOL1, OXA1L, OXNAD1, P2RX6, P3H1, P4HA2, P4HA3, PABPC4L, PACSIN3, PALLD, PALS1, PAMR1, PAPSS2, PAQR4, PAQR6, PAQR7, PAQR8, PARD3B, PARP12, PARP3, PARVA, PAX4, PAX6, PBXIP1, PC, PCDH10, PCDHGC5, PCSK9, PDE1B, PDE3A, PDE9A, PDGFC, PDGFRB, PDK4, PDLIM5, PDP2, PDPN, PDSS1, PDYN, PDZD11, PDZRN3, PEAK1, PER3, PEX2, PFKM, PGGHG, PHF21B, PHGDH, PHKA1, PHKB, PHKG1, PHYHIPL, PIGM, PIKFYVE, PIPOX, PKD2, PKDREJ, PKP2, PLA2G3, PLA2G5, PLA2G7, PLAGL1, PLCB3, PLCD4, PLCH1, PLD2, PLEC, PLOD2, PLPP3, PLS1, PLSCR1, PLXNB1, PLXNC1, PM20D1, PMM1, PNISR, POLR3G, POMT1, PON2, POU2F1, POU3F2, POU3F4, PPARA, PPFIA1, PPIL6, PPP1R12A, PPP1R1A, PPP1R3C, PPP1R3D, PPP1R3G, PPP2R2B, PPP2R5A, PPWD1, PRDM16, PRDX6, PREX1, PRKD1, PRKDC, PROCA1, PRODH, PRP4K, PRPF38B, PRPF39, PRRC2C, PRRX2, PRSS35, PRXL2A, PSD2, PSPH, PTAR1, PTCH1, PTCH2, PTDSS2, PTGDR2, PTN, PTP4A1, PTPMT1, PTPN13, PTPRA, PTPRF, PTPRZ1, PTX3, PXMP2, PXMP4, PYGB, PYROXD1, RAB30, RAB34, RANBP3L, RAPGEF3, RARRES1, RASA2, RASGRP1, RASL11A, RASL11B, RAVER2, RB1, RBM20, RBM26, RBM46, RBPMS2, RCN2, RDH5, RETSAT, RFTN2, RFX4, RGMA, RGS20, RGS22, RGS7, RHBDF1, RHCG, RHOQ, RIDA, RIIAD1, RMND1, RNF215, RNF24, ROMO1, ROR2, RORB, RSAD1, RSPH1, RSPH9, RTN3, RUFY4, S1PR1, SACK1B, SALL3, SAR1B, SARDH, SASH1, SCARA3, SCG3, SCP2, SCTR, SEC14L2, SEMA3B, SEMA6D, SENP1, SEPTIN11, SEPTIN9, SERHL2, SFRP1, SFRP5, SFXN1, SFXN2, SFXN5, SH3BGRL2, SH3PXD2B, SIGMAR1, SIX5, SKIC3, SLC10A1, SLC12A4, SLC13A1, SLC13A3, SLC13A5, SLC14A1, SLC14A2, SLC15A2, SLC1A2, SLC1A3, SLC1A4, SLC20A1, SLC20A2, SLC22A12, SLC22A4, SLC25A18, SLC25A21, SLC25A34, SLC25A42, SLC26A5, SLC26A6, SLC27A1, SLC2A10, SLC2A4, SLC30A10, SLC38A3, SLC39A12, SLC39A14, SLC41A1, SLC44A3, SLC4A4, SLC6A1, SLC6A11, SLC6A9, SLC7A10, SLC7A11, SLC7A2, SLITRK2, SMC4, SMC5, SMDT1, SMG1, SMIM8, SMO, SMPD2, SMYD1, SNCAIP, SNED1, SNTB1, SOAT1, SON, SORBS1, SORCS2, SORL1, SOX2, SOX21, SOX9, SP5, SP6, SPAG1, SPAG8, SPAG9, SPARCL1, SPATA17, SPATA18, SPATA22, SPATA3, SPIRE1, SPRY2, SPTAN1, SQLE, SREBF1, SREK1, SRSF10, SRSF11, ST6GALNAC5, STK17B, STK36, STK38L, STON2, STT3B, SUCLG2, SUOX, SYBU, SYCP2, SYNE1, SYNM, SYNPO2, SYPL2, SYT11, TACO1, TAF1, TAGLN, TANK, TBCE, TCTN3, TEAD1, TECTB, TEKT1, TEKT4, TEKT5, TENM3, TESMIN, TET2, TEX9, TFAP2C, TGFB2, THBS1, THBS4, THEM4, THOC1, THOC2, TIMM21, TIMP3, TJP2, TLCD1, TLCD5, TM7SF2, TMC7, TMED1, TMEM161B, TMEM176B, TMEM200C, TMEM218, TMEM229A, TMEM259, TMEM82, TMEM86B, TMPRSS7, TNC, TNFAIP8, TNFRSF19, TNNI3, TNNT3, TOB1, TOM1L1, TOM1L2, TPBG, TPMT, TRAF3, TRAK1, TRH, TRIB2, TRIL, TRIM9, TRIP11, TRPM3, TRPM7, TRPS1, TSC22D4, TSGA10, TSKU, TSPAN7, TST, TTC12, TTC14, TTC21A, TTC21B, TTC9, TTLL4, TTLL8, TTPA, TTYH1, TTYH3, TULP3, TXNRD3, TYW2, UBE2F, UCP3, UGT1A6, UPF3B, UPP1, UQCRHL, VAV3, VCAM1, VCL, VEGFA, VEGFD, VEPH1, VEZT, VGLL2, VHL, VIT, VNN1, VPS13C, VPS13D, VWA8, WASF3, WDR19, WDR35, WDR5B, WIPI1, WNT7A, WSB1, WWC1, XKRX, YAP1, ZBTB20, ZBTB25, ZBTB37, ZBTB41, ZDHHC21, ZFAND4, ZFC3H1, ZFP36L2, ZFYVE16, ZHX2, ZHX3, ZMYND10, ZNF112, ZNF142, ZNF2, ZNF267, ZNF280C, ZNF449, ZNF507, ZNF546, ZNF665, ZNF780A, ZNF799, ZNF839, ZNF879, ZNRF3, ZRANB3, ZSCAN12, ZSCAN20
Column: ALZ-21-e70830-s005.xlsx-Table_S8-Supplementary_Table_8_-_Cell_Type_Marker_List

Genes (1359): AAGAB, ABCA1, ABCA9, ABCC3, ABCD1, ABHD12, ABHD14B, ABHD15, ABI3, ACADS, ACCS, ACOD1, ACOX3, ACSL5, ACTB, ACTRT3, ADA, ADAM15, ADAM33, ADAM8, ADAMTS16, ADAP2, ADCY7, ADGRB1, ADGRE1, ADGRG5, ADORA3, ADRB2, AFP, AGA, AGPAT2, AIF1, AIM2, AKAP10, AKNA, AKR1B1, ALB, ALDH16A1, ALDH3B1, ALKBH3, ALOX15, ALOX5, ALOX5AP, AMDHD2, ANG, ANGPTL7, ANKRD44, ANKS6, ANXA4, AOAH, AP1B1, AP1G2, AP3B1, AP5B1, AP5Z1, APAF1, APBB1IP, APOBEC1, APOBEC2, APOBEC3B, APOBR, APOC2, ARAP1, ARAP3, ARFGEF2, ARG1, ARGLU1, ARHGAP17, ARHGAP19, ARHGAP22, ARHGAP25, ARHGAP27, ARHGAP30, ARHGAP39, ARHGAP4, ARHGAP45, ARHGAP9, ARHGDIA, ARHGDIB, ARHGEF6, ARID3A, ARID3B, ARL11, ARL4C, ARL5C, ARMC3, ARMC5, ARMC7, ARPC1B, ARPC4, ARPC5, ARRB1, ARRB2, ARSB, AS3MT, ASB10, ASB2, ASCC1, ASCL2, ASGR2, ASL, ASPH, ATF3, ATP13A2, ATP2A3, ATP5F1C, ATP6V1F, AUP1, B2M, B3GALT4, B3GNT8, B4GALNT1, B4GALT1, B4GALT5, BANK1, BATF, BATF3, BAZ1A, BCAT2, BCL2A1, BCL2L1, BCL3, BCO2, BCOR, BID, BIK, BIN1, BIN2, BLNK, BLOC1S5, BLTP3A, BLVRA, BLVRB, BMF, BMP2K, BRI3, BTG1, BTG2, BTK, C19orf38, C19orf53, C1QA, C1QB, C1QC, C1RL, C2, C3, C3AR1, C5AR1, C5AR2, CA13, CABLES1, CACNA1S, CACUL1, CALHM2, CALHM6, CAMK1, CAMP, CAP1, CAPN1, CAPN3, CAPZA1, CARD11, CARD9, CASP1, CASP4, CASS4, CCDC186, CCDC22, CCDC86, CCDC88B, CCDC93, CCDC97, CCL13, CCL17, CCL2, CCL22, CCL24, CCL3L3, CCL4, CCL5, CCR1, CCR2, CCR3, CCR5, CCR6, CCR7, CCRL2, CD101, CD14, CD163, CD164, CD180, CD19, CD2, CD200R1, CD22, CD300A, CD300C, CD300LB, CD300LD, CD300LF, CD37, CD3D, CD3E, CD4, CD48, CD5, CD53, CD6, CD63, CD68, CD7, CD72, CD74, CD79A, CD79B, CD80, CD83, CD84, CD86, CD8B, CD99L2, CDCA4, CDH23, CDK6, CDS1, CDT1, CEACAM1, CEBPA, CEBPB, CEP250, CERK, CERT1, CFH, CFP, CH25H, CHMP1B, CHST12, CHST7, CIB1, CILP2, CKM, CLCF1, CLCN5, CLEC10A, CLEC12A, CLEC4A, CLEC4D, CLEC4E, CLEC4M, CLEC5A, CLEC6A, CLEC7A, CLIC1, CLN3, CLN5, CLN8, CLTA, CMKLR1, CMTM3, CMTM6, CMTM7, CNDP2, CNPY3, COL27A1, COL6A3, COLGALT1, COMMD5, COMP, COMT, COMTD1, CORO1A, CORO2A, COTL1, COX6A2, CPN1, CPQ, CRADD, CREG1, CRIP1, CRY1, CRYBA4, CRYBB1, CRYL1, CSF1, CSF1R, CSF2, CSF2RB, CSF3R, CSK, CST3, CST7, CSTA, CSTB, CTBS, CTDNEP1, CTLA4, CTNS, CTSA, CTSB, CTSC, CTSD, CTSE, CTSF, CTSH, CTSS, CTSV, CTSZ, CX3CR1, CXCL10, CXCL16, CXCL3, CXCR3, CXCR5, CYB561A3, CYB5R1, CYBA, CYBB, CYBC1, CYFIP1, CYP4F2, CYP4V2, CYRIB, CYSLTR1, CYTH4, CYTIP, DAGLB, DCXR, DDX31, DENND1C, DENND4B, DEPDC7, DGKD, DGKZ, DGLUCY, DHDH, DHRS3, DHX34, DHX58, DMXL1, DNAJB13, DNAJC1, DNAJC13, DNASE1L3, DNASE2, DNM2, DNTTIP1, DOCK2, DOCK8, DOK1, DOK2, DOK3, DPP7, DQX1, DTNBP1, DTX4, DUOXA1, DUSP1, DUSP2, DUSP29, DUSP5, DVL2, DYRK2, DYRK4, E2F2, EBI3, EDEM1, EDEM2, EEF2K, EFHD2, EFR3A, EGR1, EGR2, EGR3, EHD1, EHD4, EID3, EIF4EBP1, ELF4, ELMO1, EML3, EMP3, ENGASE, ENO3, ENPP4, ENTPD1, EPDR1, EPN1, EPSTI1, EPX, ERAP1, ERMAP, ERP29, ESR1, ETV3, EVA1A, EVI2B, EVL, F11R, F13A1, F9, FADD, FAM110A, FAM167B, FAM3A, FAM78A, FBLIM1, FBRS, FBXW4, FCER1G, FCGR1A, FCGR2A, FCGR2B, FCGR3A, FCGRT, FCMR, FCRL1, FERMT3, FES, FEZ2, FGD2, FGR, FHL3, FIGNL2, FKBP5, FLCN, FMNL3, FNDC7, FNIP2, FOLR2, FOXP4, FPR1, FPR2, FRRS1, FSCN1, FTL, FUCA1, FURIN, FYB1, G3BP1, GAB2, GABRD, GADD45B, GAL3ST4, GALK2, GALM, GALNS, GALNT12, GALT, GANC, GAS6, GATM, GBA1, GBGT1, GBP7, GCN1, GCNT1, GDF15, GDPGP1, GGA2, GGH, GGT5, GIMAP1-GIMAP5, GIT2, GLA, GLIPR1, GLS, GLUL, GMFG, GMIP, GMPR, GNA15, GNGT2, GNPDA1, GNS, GOLM1, GP9, GPAT2, GPATCH3, GPNMB, GPR132, GPR137B, GPR157, GPR18, GPR183, GPR34, GPR35, GPR65, GPR84, GPSM3, GPX1, GRAMD1A, GRB2, GRK2, GRN, GSDMD, GSG1, GUCA1A, GUSB, H6PD, HAAO, HAVCR2, HCAR2, HCK, HCLS1, HCST, HDC, HEATR5A, HEBP1, HERPUD1, HEXA, HEXB, HFE, HGSNAT, HK2, HK3, HLA-A, HLA-DMB, HLA-DOA, HLA-DOB, HLA-DQA1, HLA-DRA, HLA-DRB5, HLA-E, HLTF, HMGA1, HMOX1, HP, HPGD, HPGDS, HPN, HPRT1, HPS4, HPS6, HPSE, HRH2, HS1BP3, HS6ST1, HSD17B1, HSF2BP, HSPA1A, HSPA1L, HSPB3, HTATIP2, HTRA2, HVCN1, ICAM1, ICOS, ICOSLG, ID2, IDH2, IDUA, IER3, IER5, IFI16, IFI30, IFI35, IFNB1, IFNGR1, IFNGR2, IGSF6, IKZF1, IL10, IL10RA, IL12B, IL16, IL17RA, IL1A, IL1B, IL1R2, IL1RN, IL21R, IL27, IL2RB, IL33R, IL36R, IL4I1, IL4R, IL6R, IL7R, ILDR1, INPP4B, INPP5D, INTS6L, IP6K3, IRAG2, IRAK2, IRAK4, IRF1, IRF4, IRF5, IRF8, ISCU, ISG15, ITGAE, ITGAL, ITGAM, ITGAX, ITGB2, ITGB3, ITGB5, ITPKC, ITPR3, ITPRIPL1, JADE2, JAK3, JDP2, JUNB, JUND, KCNA7, KCNAB1, KCND1, KCNK12, KCNK6, KCNN4, KCTD12, KDM6B, KHK, KIF15, KLHDC8B, KLHL36, KLHL38, KLRB1, KLRD1, KRT31, LACC1, LACTB2, LAG3, LAIR1, LAMP2, LAPTM5, LASP1, LAT, LAT2, LBX1, LBX2, LCN2, LCP1, LCP2, LDB1, LDHB, LDLRAD4, LEFTY1, LFNG, LGALS1, LGALS3, LGALS3BP, LGALS8, LGALS9B, LGMN, LIF, LILRA5, LILRB3, LILRB4, LIMD2, LIMK1, LIPA, LIPH, LITAF, LPAR5, LPCAT2, LPCAT3, LPXN, LRCH1, LRCH4, LRP5, LRRC25, LRRC3, LRRC39, LRRC75A, LRRFIP1, LRRK1, LRWD1, LSM10, LSM5, LSP1, LTB, LTB4R, LTC4S, LTF, LY6D, LY86, LY9, LYL1, LYN, LYVE1, LYZ, M1AP, MAF, MAFB, MAN1C1, MAN2B1, MAN2B2, MANBA, MAP1S, MAP2K3, MAP3K14, MAPK13, MAPK14, MAPKAPK2, MAPKAPK3, MATK, MBNL1, MCOLN2, MED11, MEF2C, METRNL, MFSD11, MGAT1, MGAT2, MGMT, MKNK1, MKNK2, MLEC, MLLT6, MLPH, MLXIPL, MMP12, MMP19, MMP9, MNT, MOB1A, MOB3C, MOGS, MOV10, MPEG1, MPI, MPO, MRC1, MRGPRX3, MROH1, MS4A6A, MS4A7, MSH5, MSN, MSR1, MTHFR, MTHFS, MTR, MVP, MXRA8, MYADML2, MYBPC3, MYBPH, MYC, MYD88, MYH9, MYL2, MYLIP, MYMK, MYO18B, MYO1C, MYO1F, MYO1G, MYO7A, MYOM1, N4BP2L1, NAAA, NAB2, NAGA, NAGK, NAGLU, NAGPA, NAIP, NAPSA, NAT1, NAT9, NBEAL2, NCF1, NCF2, NCF4, NCKAP1L, NCKAP5L, NCOA3, NDST2, NECAP2, NEK6, NEK7, NEU1, NEURL1, NEURL3, NFAM1, NFATC1, NFATC2, NFE2, NFKB1, NFKB2, NFKBIB, NFKBID, NFKBIE, NFKBIZ, NFYA, NHLRC3, NHP2, NINJ1, NKG7, NLRC4, NLRP1, NLRP3, NME4, NMT1, NOD2, NOP2, NPC2, NPL, NRAP, NRBF2, NRROS, NT5E, NTPCR, NUAK1, NUAK2, NUMB, NUP62, NUPR1, OAF, OARD1, OAS2, OASL, OLFM4, OLFML3, OPHN1, OR5V1, ORAI1, ORAI3, OSBPL11, OSGEP, OSGIN1, OSM, OTUD1, OTULIN, OTULINL, P2RX1, P2RX4, P2RX7, P2RY12, P2RY13, P2RY2, P2RY6, P3H2, PACC1, PACSIN2, PALD1, PAOX, PARP14, PARVG, PCTP, PDCD1, PDE3B, PDGFB, PDLIM4, PDXK, PECR, PEPD, PES1, PF4, PFKFB3, PFN1, PGGT1B, PGPEP1, PHF11, PHF23, PHKA2, PHLDB3, PHYHD1, PIGV, PIK3AP1, PIK3C2A, PIK3CD, PIK3CG, PIK3R5, PILRA, PILRB, PIM1, PIP4K2A, PKN1, PLA2G15, PLA2G2D, PLA2G4A, PLA2G4D, PLAC8, PLAGL2, PLAU, PLBD1, PLCB2, PLCG2, PLCL2, PLD3, PLD4, PLEK, PLEKHM2, PLEKHO1, PLEKHO2, PLIN2, PLOD1, PLOD3, PLSCR3, PLXDC1, PLXDC2, PLXNB2, PMEPA1, PMM2, PMP22, PNP, PNPLA7, PNPO, PON3, POR, POU2F2, PPCDC, PPP1R15A, PPP1R3B, PPP6R1, PPRC1, PPT1, PPT2, PRAG1, PRG2, PRKCD, PRPS1L1, PRPS2, PSAP, PSD4, PSMB10, PSMB8, PSMB9, PTAFR, PTBP3, PTGDS, PTGER1, PTGER4, PTGR1, PTGS1, PTK2B, PTPN1, PTPN18, PTPN6, PTPN7, PTPRC, PTPRCAP, PTPRJ, PTS, PUS1, PUS10, PWWP2B, PXN, PYCARD, PYGL, PYROXD2, QPRT, QSOX1, RAB11FIP5, RAB17, RAB20, RAB27A, RAB32, RAB35, RAB39A, RAB3IL1, RAB43, RAB8B, RABEP2, RAC2, RAD9A, RAP2C, RAPSN, RASA4, RASAL3, RASD2, RASSF4, RASSF5, RBM34, RBM38, RBM47, RCAN1, RCSD1, REL, RELA, RELB, RENBP, RGS1, RGS10, RGS14, RGS19, RGS2, RHBDF2, RHOB, RHOG, RHOH, RILPL1, RILPL2, RIN3, RINL, RIPK3, RNASE10, RNASE12, RNASE2, RNASE4, RNASE6, RNASEL, RNASET2, RNF114, RNF166, RNF19B, RNF213, RNH1, RNPEP, ROGDI, RP2, RPL10, RPL19, RPL3, RPL30, RPS6KA1, RPS6KA4, RPTOR, RRAD, RRAGA, RRAGC, RTN4RL1, RUFY1, RUNX1, RUNX3, RXRA, RXRB, S100A8, S100A9, S1PR4, SACK1G, SAG, SALL1, SAMHD1, SAP30, SASH3, SAT1, SBNO2, SCAMP2, SCLY, SCPEP1, SDC4, SELPLG, SERINC3, SERPINB6, SERPINB8, SERPINE1, SERPINF1, SERPINF2, SFT2D1, SFT2D2, SGK1, SGPL1, SGSH, SH2B2, SH2B3, SH3BP1, SH3BP2, SH3KBP1, SH3PXD2A, SH3TC1, SHB, SHC1, SHKBP1, SHMT1, SIAE, SIGLEC1, SIGLEC10, SIGLEC8, SIGLEC9, SIPA1, SIRPA, SKAP2, SKI, SLA, SLAMF1, SLAMF6, SLAMF8, SLAMF9, SLC10A3, SLC10A6, SLC11A1, SLC11A2, SLC12A7, SLC15A3, SLC15A4, SLC16A10, SLC16A3, SLC16A6, SLC17A9, SLC25A10, SLC25A45, SLC29A1, SLC29A3, SLC2A5, SLC2A8, SLC2A9, SLC30A3, SLC35A3, SLC35H1, SLC36A1, SLC36A2, SLC37A2, SLC38A10, SLC38A12, SLC38A7, SLC39A1, SLC39A4, SLC43A1, SLC43A2, SLC44A2, SLC46A1, SLC5A10, SLC61A1, SLC66A1, SLC7A7, SLC7A8, SLC9A9, SLCO2B1, SLCO4A1, SLFN13, SLMAP, SMAD3, SMAP2, SMARCD2, SMCR8, SMPDL3B, SNN, SNTA1, SNX17, SNX2, SNX20, SNX29, SNX5, SNX8, SNX9, SOAT2, SOCS3, SORD, SOX15, SP110, SP140, SPATA13, SPCS3, SPG11, SPG21, SPHK1, SPHK2, SPI1, SPIB, SPIC, SPN, SPNS3, SPP1, SQOR, SRD5A3, SRGAP2, SRRD, SRSF6, SRSF9, SRXN1, ST14, ST3GAL2, ST6GALNAC4, STAB1, STAMBPL1, STARD3, STAT1, STAT2, STAT5B, STAT6, STING1, STK10, STK11IP, STK40, STX11, STXBP2, STXBP5, STYXL2, SUMO3, SUN2, SUSD3, SYK, SYNGR1, SYNGR2, TAGAP, TAOK3, TAP1, TAP2, TAPBP, TAPBPL, TATDN2, TBC1D10A, TBC1D10C, TBC1D13, TBC1D22A, TBC1D2B, TBXAS1, TCAP, TCIRG1, TCN2, TENT5B, TENT5C, TEP1, TFE3, TFEC, TGFB1, TGFBI, TGFBR1, TGFBRAP1, TGIF1, TGIF2, TGM1, TGM2, THEMIS2, TICAM1, TICAM2, TIFA, TIFAB, TIMD4, TIPE2, TK1, TK2, TLCD2, TLE3, TLN1, TLR1, TLR2, TLR3, TLR5, TLR6, TLR7, TLR8, TLR9, TMCO4, TMEM106A, TMEM119, TMEM120A, TMEM179B, TMEM185B, TMEM202, TMEM219, TMEM221, TMEM52, TMEM63A, TMEM86A, TMT1A, TNF, TNFAIP2, TNFAIP3, TNFRSF11A, TNFRSF13B, TNFRSF14, TNFRSF17, TNFRSF1A, TNFRSF1B, TNFSF13, TNFSF14, TNFSF18, TNIP2, TNNI2, TNS4, TOP3A, TOR3A, TOR4A, TPD52, TPM3, TPP1, TPST2, TRADD, TRAF2, TRAF3IP3, TRAF5, TRAPPC14, TREM1, TREM2, TREML1, TREML2, TREX1, TRIB1, TRIM14, TRIM21, TRIM47, TRIM65, TRMT2A, TRPM2, TRPM4, TRPV2, TRPV4, TSLIG1, TSLP, TSPAN14, TSPAN32, TSPAN33, TSPAN8, TTC39B, TTC7A, TUBA4A, TUBB1, TUBB6, TWF2, TXNIP, TXNRD1, TYROBP, UAP1L1, UBA7, UBASH3B, UBC, UBE2G2, UCP2, UGT1A10, UMPS, UNC13D, UNC93B1, USP25, USP35, VAMP8, VASP, VAV1, VAV2, VIPR1, VPREB3, VPS18, VPS26A, VPS37B, VRK2, VWA5A, WAS, WASF2, WDFY2, WDFY4, WDR55, WDR81, WNT11, WWP2, XCR1, XDH, XIRP1, YKT6, ZBTB32, ZC3H10, ZC3H12A, ZC3H6, ZC3HAV1, ZFHX3, ZFP36, ZFPM1, ZFYVE26, ZMYND15, ZNF296, ZNF385A, ZNF513, ZNF691, ZNF697, ZNF703, ZNF705A, ZNF710, ZNFX1, ZSWIM4, ZYX
Column: ALZ-21-e70830-s005.xlsx-Table_S8-Unnamed_1

Genes (1492): AARS2, ABCA5, ABCC8, ABLIM3, ABRACL, ABTB3, ACBD7, ACHE, ACKR1, ACR, ACSL4, ACTA1, ACTL6B, ADAMTS14, ADAMTS15, ADAMTS17, ADAR, ADARB1, ADARB2, ADCY1, ADCY8, ADCYAP1, ADGRA1, ADGRG2, ADGRL1, ADNP, ADPRHL1, ADRA2C, AFAP1, AFF3, AGBL4, AGTPBP1, AGTR2, AHDC1, AHI1, AJAP1, AKAP8L, AKR1B10, ALKAL2, ALKBH8, ALLC, ALOXE3, AMER3, AMIGO1, AMMECR1L, AMY2A, ANGPT1, ANKHD1, ANKRD24, ANKRD34A, ANKRD34B, ANKRD35, ANKRD42, ANKRD45, ANKRD55, ANO5, AP1AR, AP3B2, APBA1, APC2, ARFGEF3, ARFRP1, ARG2, ARHGAP15, ARHGAP36, ARHGAP44, ARHGDIG, ARID1B, ARID2, ARID4B, ARK2C, ARL13B, ARMC2, ARMCX1, ARMCX4, ARMCX5, ARX, ASB3, ASGR1, ASIC5, ASS1, ATAD5, ATF2, ATG9B, ATL1, ATN1, ATP1A3, ATP2B1, ATP2B2, ATP6V0A1, ATP6V1G2, AURKB, AUTS2, AVP, B3GALT1, B3GALT2, B3GNT4, B4GALNT4, B4GALT6, BAG4, BAIAP2L2, BAIAP3, BARHL2, BASP1, BAZ1B, BAZ2B, BCL11A, BCL11B, BCL7A, BCL9, BEGAIN, BEND6, BEX1, BHLHE22, BICDL1, BLCAP, BLTP1, BMP5, BOD1, BPIFA1, BRD1, BRD2, BRD3, BRD7, BRD8, BRSK1, BRSK2, BSN, C11orf87, C1QTNF1, C1QTNF12, C1QTNF4, C2CD2L, CA10, CAAP1, CABP7, CABYR, CACNA1A, CACNA1B, CACNA1I, CACNA2D1, CACNA2D2, CACNA2D3, CACNB2, CACNB3, CACNB4, CACNG2, CACNG3, CACNG5, CADM3, CADPS, CADPS2, CALB1, CALB2, CALCB, CALN1, CALY, CAMK2A, CAMK2B, CAMK2N2, CAMK4, CAMKV, CAMSAP1, CAMTA1, CARMIL2, CARMIL3, CASD1, CASP2, CASP3, CASTOR2, CASZ1, CBLN1, CBLN2, CBLN4, CBX2, CBX4, CBX6, CBX7, CC2D1A, CCBE1, CCDC116, CCDC120, CCDC148, CCDC152, CCDC177, CCDC184, CCDC6, CCDC71L, CCDC73, CCDC85C, CCK, CCL27, CCN3, CCNF, CCNT1, CCSAP, CD164L2, CD200, CD274, CD2BP2, CDC40, CDH12, CDH18, CDH4, CDH7, CDH8, CDH9, CDHR1, CDK13, CDK2AP1, CDK5R1, CDK5R2, CDKL1, CDKL2, CDKL4, CDKN1B, CDON, CEACAM16, CELF3, CELF4, CELF5, CELSR2, CELSR3, CEND1, CENPC, CEP104, CEP112, CEP120, CEP170, CEP170B, CERS6, CGGBP1, CGN, CGREF1, CHAC1, CHAF1B, CHAMP1, CHAT, CHCHD10, CHD3, CHD5, CHD7, CHD8, CHGB, CHN1, CHODL, CHRM3, CHRM4, CHRM5, CHRNA3, CHRNA7, CHRNB2, CHRNB4, CHSY3, CIB2, CIDEA, CILP, CIP2A, CIRBP, CIT, CITED2, CKMT1B, CLCN1, CLDN3, CLK4, CLRN1, CLSTN1, CLSTN2, CLSTN3, CLVS1, CLVS2, CMSS1, CNFN, CNGA3, CNIH2, CNIH3, CNKSR2, CNNM1, CNR1, CNRIP1, CNST, CNTN3, CNTN5, CNTNAP1, CNTNAP2, CNTNAP3, CNTNAP4, CNTNAP5, COCH, COL19A1, COL23A1, COL24A1, COL25A1, COL6A2, CORT, COX7A1, CPEB1, CPEB3, CPLX1, CPLX2, CPNE4, CPNE5, CPNE6, CPNE7, CPNE9, CRABP1, CRABP2, CRH, CRHBP, CRHR2, CRMP1, CSNK1E, CSRNP2, CSTF2T, CTCF, CTIF, CTXN2, CX3CL1, CXCL12, CXXC4, CYB561, CYGB, CYP2S1, CYP46A1, CYP4B1, CYP4X1, DAB2IP, DACH1, DACT1, DAPK1, DAXX, DBN1, DBNDD1, DCAF1, DCAF7, DCK, DCLK3, DCP1A, DCX, DEPTOR, DGKE, DGKG, DGKK, DHX57, DIABLO, DIRAS1, DIRAS2, DISP2, DKKL1, DLG2, DLG3, DLGAP2, DLX1, DLX2, DLX5, DLX6, DMRT3, DMRTA2, DMTN, DMXL2, DNAH1, DNAJB6, DNAJC27, DNAJC6, DNAJC9, DNER, DNM1, DNMT3A, DOC2A, DOC2B, DPH7, DPYSL3, DPYSL5, DRD1, DRD2, DRD5, DSG1, DSP, DUSP14, DUSP4, DUSP8, DUT, DYNC1I1, DZANK1, EBF2, EBF3, ECEL1, EEF1A2, EFCAB6, EFHC2, EFNA3, EFNA5, EHMT1, EHMT2, EIF2AK3, EIF4ENIF1, ELAVL2, ELAVL4, ELF2, ELMOD1, EMC9, EML5, EMSY, EMX2, ENO2, ENOX1, ENTPD3, ENTREP3, EOMES, EP400, EPB41L4B, EPC2, EPHA10, EPHA3, EPHA6, EPHA7, EPHA8, EPHB2, EPHB6, EPM2AIP1, ERC2, ERI1, ERO1B, ESRRG, EXOSC4, EYA2, EZH2, FABP3, FAM117B, FAM120B, FAM131A, FAM131C, FAM163B, FAM171A2, FAM185A, FAM43B, FAM78B, FAM89B, FAM8A1, FANK1, FASTKD5, FAT2, FAT3, FBXL16, FBXL19, FBXL2, FBXO30, FBXO41, FCHSD1, FGF13, FGF9, FIBCD1, FIBIN, FKBP11, FKBP1B, FKBP3, FLRT3, FLYWCH1, FLYWCH2, FMN1, FNBP4, FNDC3B, FOXG1, FOXJ3, FOXK2, FOXO3, FOXO6, FRAT1, FRMPD3, FRMPD4, FSIP1, FSTL4, FUT7, FXYD7, GABRA1, GABRA5, GABRB2, GABRG2, GABRG3, GAD1, GAD2, GADL1, GALNT9, GALNTL6, GALR1, GALR2, GAP43, GARIN5A, GARNL3, GBX2, GCA, GCGR, GDA, GDAP1, GDAP1L1, GDF5, GDI1, GDNF, GDPD1, GEMIN7, GFRA4, GHSR, GIPC2, GIPR, GJD2, GLB1L2, GLCE, GLE1, GLIS1, GLOD5, GLRA2, GLRA3, GNAQ, GNAZ, GNG2, GNG3, GNL3L, GNRH1, GOLGA7B, GPC1, GPR101, GPR12, GPR135, GPR139, GPR149, GPR151, GPR173, GPR21, GPR22, GPR26, GPR27, GPR52, GPR6, GPR61, GPR83, GPR88, GPRASP1, GPRIN1, GPRIN3, GPSM1, GRAMD1B, GREB1L, GREM2, GRIA1, GRID2IP, GRIN1, GRIN2A, GRIN2B, GRIN2D, GRIP2, GRM1, GRM2, GRM7, GRM8, GRPR, GSC, GSE1, GTF2E1, GUCY1A2, GXYLT2, H1-10, HAS3, HAUS3, HCN1, HCN3, HCN4, HCRTR2, HDGFL3, HDX, HECW1, HELLS, HEXIM2, HFM1, HIRIP3, HMG20A, HOMER2, HOOK1, HOOK2, HPCA, HRH3, HS3ST5, HS3ST6, HS6ST3, HSPA12A, HTR1A, HTR1B, HTR1D, HTR1F, HTR2C, HTR3A, HTR7, HYLS1, ICA1L, IDS, IFT56, IGF1, IGF2BP2, IGF2R, IGFBPL1, IGSF3, IGSF9, IL12A, IL1RAPL2, INA, INCENP, ING1, INHA, INPP5F, INPP5J, INSL5, INSM1, INSM2, INSRR, INSYN2A, IPCEF1, IQCB1, IQSEC3, IRS1, IRX2, ISL1, ISLR, ISLR2, ISOC1, ITGBL1, ITPKA, JAKMIP1, JPH4, JPT1, KAT5, KAZALD1, KCNA4, KCNB2, KCNC1, KCNC2, KCNG1, KCNG3, KCNH1, KCNH4, KCNH7, KCNIP2, KCNIP4, KCNJ11, KCNJ3, KCNJ5, KCNK9, KCNMB2, KCNQ2, KCNQ5, KCNS1, KCNS2, KCNT1, KCTD16, KCTD8, KDM2B, KDM4A, KDM4B, KDM5A, KDM5B, KHDC4, KIF11, KIF17, KIF21B, KIF22, KIF4A, KIF5C, KIFC1, KIFC2, KISS1R, KIT, KLC2, KLF12, KLF8, KLHDC8A, KLHL1, KLHL12, KLHL14, KLHL29, KLHL33, KLHL34, KMT2A, KMT2B, KRT73, KRT79, KSR1, KSR2, L1CAM, L3MBTL1, L3MBTL4, LAMA3, LANCL2, LEFTY2, LGALS7, LGI1, LGI2, LHFPL1, LHFPL4, LHFPL5, LHX1, LHX5, LHX6, LHX8, LHX9, LIMK2, LIN28B, LINGO2, LMNA, LMTK3, LMX1A, LONRF1, LONRF2, LPCAT4, LPGAT1, LRCH2, LRFN5, LRIG3, LRRC24, LRRC26, LRRC3B, LRRN4CL, LSM11, LSM14B, LUC7L, LY6G6C, LY6H, LYPD6B, LYRM7, MAB21L1, MAB21L3, MAD2L1, MADD, MAGEE1, MAGEL2, MAL2, MAML3, MAP1B, MAP3K12, MAP3K15, MAP3K4, MAP3K9, MAP4K3, MAP6, MAP7D2, MAP9, MAPK8, MAPK8IP2, MAPK9, MAPT, MARCHF11, MARCHF4, MARCHF9, MARK1, MAST1, MBLAC2, MCHR1, MCTP1, MCTP2, MCUB, MDGA1, MECP2, MED10, MED14, MEI4, MESP1, MESP2, MET, MEX3A, MEX3D, MGAT4C, MGAT5, MGST3, MIA, MICAL2, MICU3, MINPP1, MKI67, MKRN3, MLF1, MLLT11, MME, MMP11, MMP24, MN1, MND1, MOAP1, MORC2, MPPED1, MPPED2, MRAP2, MRGBP, MROH7, MSL1, MST1R, MSTN, MTFP1, MTSS1, MTUS2, MUC6, MYH8, MYL6B, MYO5B, MYO9A, MYT1L, NANOS1, NANOS2, NAP1L2, NAP1L3, NAPB, NASP, NBEA, NCAPG, NCK2, NCOA2, NCS1, NDN, NDRG4, NDST3, NDST4, NDUFA1, NDUFAF6, NEB, NECAB1, NEDD4L, NEFH, NEGR1, NELL1, NEUROD1, NEUROD2, NEUROD6, NFIB, NFIX, NGFR, NHLH1, NHLH2, NIPSNAP1, NKX2-1, NMBR, NMRK2, NNAT, NNMT, NOA1, NOL4, NOS1, NOSIP, NOVA2, NPAS4, NPFFR1, NPNT, NPPC, NPTX1, NPTXR, NPY, NPY1R, NPY2R, NR1H4, NR2F2, NRDE2, NREP, NRG3, NRIP3, NRN1, NRSN2, NSD1, NSD3, NSF, NSG1, NSG2, NSRP1, NT5C1A, NT5DC2, NT5DC3, NTN5, NTNG2, NTRK1, NTS, NTSR1, NUMBL, NUP35, NXNL2, NXPH2, NXPH3, NXPH4, NYX, OCIAD2, OGT, OLFM1, OLFM3, OPN3, OPRD1, OPRK1, OPRM1, OSBPL5, OSCAR, OXTR, P2RX5, PACSIN1, PAK3, PAK5, PAK6, PALM2AKAP2, PALM3, PANX2, PAPPA2, PAQR9, PARP6, PATZ1, PAXBP1, PBRM1, PBX1, PBX3, PCBP3, PCDH17, PCDHA1, PCDHA13, PCDHA2, PCDHA3, PCDHA4, PCDHA5, PCDHA6, PCDHA7, PCDHAC2, PCDHGC4, PCGF2, PCP4, PCSK1, PCSK5, PDCD1LG2, PDE1A, PDE4A, PDE4DIP, PDP1, PDXP, PDZD2, PDZD4, PDZD7, PEG10, PEG3, PELI3, PENK, PFDN1, PFDN6, PGBD5, PGF, PGM2L1, PGR, PGRMC1, PHC1, PHC2, PHC3, PHF14, PHF20L1, PHF24, PHF8, PHIP, PIAS2, PIAS4, PIDD1, PIK3C2G, PIP4K2B, PIP5KL1, PITPNM2, PITPNM3, PIWIL2, PKIB, PLA2G4E, PLA2G4F, PLCD3, PLCH2, PLCXD2, PLCXD3, PLCZ1, PLEK2, PLEKHA5, PLEKHA7, PLG, PLIN5, PLPPR3, PLPPR4, PLXNA2, PNCK, PNMA1, PNMA2, PNOC, POGZ, POLA1, POLA2, POLR2D, POMGNT2, POPDC3, POU4F1, PPARGC1B, PPFIA2, PPIF, PPM1D, PPM1E, PPP1R1B, PPP1R3F, PPP3CB, PQBP1, PRDM8, PREPL, PRKACB, PRKAR1B, PRKAR2B, PRKCE, PRKCG, PRKRIP1, PRLHR, PRMT8, PROKR2, PROX1, PRPH, PRPS1, PRR12, PRR36, PRRC2B, PRRT2, PRTN3, PRUNE2, PSD, PSME4, PTCHD1, PTH2R, PTPRN2, PWWP3A, QSER1, RAB11FIP2, RAB11FIP4, RAB26, RAB3A, RAB3B, RAB3C, RAB3D, RAB6B, RAB9B, RABIF, RAC3, RADIL, RAI1, RAI2, RALGPS2, RALYL, RAMAC, RAMP3, RAPGEFL1, RARB, RASGEF1A, RASGEF1C, RASGRF2, RASGRP2, RASSF6, RASSF7, RBFOX1, RBFOX2, RBM15B, RBM4, RBM4B, RBMS3, RCAN2, RCAN3, RCOR2, RELL2, RELN, REM2, RETN, RFX1, RFX3, RGMB, RGS11, RGS17, RGS4, RGS7BP, RGS8, RHBDL1, RHOF, RHOV, RIMBP2, RIMS3, RIMS4, RIPK4, RIPOR2, RIT2, RNASEH2B, RND3, RNF114, RNF152, RNF214, RNF39, RNFT2, RNPC3, ROBO2, RPP25, RPS19BP1, RSPH4A, RSPO1, RSPO2, RSPO3, RTBDN, RTL1, RTL9, RTN1, RTN4R, RTN4RL2, RUFY3, RUNDC3B, RUNX1T1, RUSC1, RXFP1, RYR2, SAMD10, SAMD14, SAMD3, SAP130, SARM1, SATB2, SBK1, SBSN, SCAI, SCG2, SCMH1, SCML4, SCN2B, SCN3B, SCN4B, SCN5A, SCN9A, SCRT1, SCRT2, SCUBE3, SCX, SDK2, SDR39U1, SDSL, SELENOV, SEMA3A, SEMA4G, SEMA6C, SENP3, SENP7, SEPTIN3, SEPTIN6, SERP2, SERPINC1, SERPINI1, SERTAD4, SETD2, SEZ6, SEZ6L2, SFSWAP, SFXN3, SGIP1, SGSM1, SGTB, SH2D7, SH3GL2, SH3RF3, SH3YL1, SHANK1, SHANK2, SHISA6, SHISAL2B, SHTN1, SIDT1, SIN3B, SIPA1L1, SIPA1L3, SIRT6, SIX3, SLC10A4, SLC12A5, SLC17A6, SLC17A8, SLC18A2, SLC18A3, SLC22A15, SLC24A2, SLC24A3, SLC25A22, SLC25A27, SLC27A2, SLC27A3, SLC2A13, SLC2A3, SLC32A1, SLC35D3, SLC35E1, SLC35F4, SLC37A1, SLC38A1, SLC38A4, SLC5A7, SLC66A3, SLC6A15, SLC6A17, SLC6A7, SLC7A14, SLC7A4, SLC9A6, SLC9B2, SLCO5A1, SLFN13, SLIT1, SLIT3, SMARCA5, SMARCAL1, SMARCD3, SMG7, SMG8, SMPD3, SMPD4, SMS, SNAP25, SNAP91, SNCA, SNCB, SNRPN, SNTG2, SNX10, SNX16, SNX21, SOBP, SOX11, SOX4, SP8, SP9, SPATA2L, SPC25, SPDEF, SPEN, SPHKAP, SPIN1, SPINT2, SPOCK1, SPRYD3, SPTBN4, SRGAP3, SRRM4, SS18L1, SSBP2, SSBP3, SSH2, SST, SSTR2, SSTR4, ST7, ST8SIA2, ST8SIA3, ST8SIA5, STAC, STAU2, STK32B, STK32C, STMN1, STMN2, STMN3, STRBP, STX19, STX1A, STX1B, STXBP1, SUDS3, SUGP1, SUGP2, SULT4A1, SUSD2, SUV39H2, SUZ12, SV2B, SV2C, SVOP, SYN1, SYN2, SYN3, SYNDIG1L, SYNE2, SYNGAP1, SYNGR3, SYNPR, SYP, SYT1, SYT10, SYT13, SYT17, SYT2, SYT3, SYT4, SYT5, SYT6, SYT7, SYTL1, TAC3, TACC3, TACR1, TANC2, TAS1R1, TASP1, TBC1D7, TBR1, TBX6, TCAF1, TCEAL7, TCERG1L, TCF20, TCF4, TCP11, TDRD3, TDRD6, TECTA, TEKT2, TENM1, TENM4, TERF2, TERF2IP, TET3, TEX15, TEX30, TFAP2D, TFR2, TH, THBS2, THSD7A, THSD7B, THY1, TIAM2, TIMELESS, TIPE3, TLCD3B, TLE5, TLK2, TM4SF5, TMEM114, TMEM130, TMEM132A, TMEM145, TMEM150C, TMEM158, TMEM169, TMEM178A, TMEM198, TMEM200A, TMEM210, TMEM35A, TMEM59L, TMEM63C, TMEM91, TMPPE, TMPRSS2, TNRC6C, TOP2A, TP53I11, TP73, TRANK1, TRAPPC6B, TRHDE, TRIM17, TRIM33, TRIM46, TRIM66, TRIM67, TRNP1, TRO, TRPC3, TRPC4, TRPC5, TRPC6, TRPC7, TRPV1, TRPV6, TRRAP, TSC22D2, TSPAN11, TSPYL4, TTBK2, TTC22, TTC34, TTC39A, TTC9B, TTL, TUBA8, TUBB2A, TUBB2B, TUBB3, TUBG2, TUFT1, TULP1, TUSC3, TWSG1, UBE2C, UBE2O, UBE2QL1, UBE2V2, UBFD1, UBQLN1, UBQLN2, UCHL1, UFSP1, UGGT2, ULK1, UNC119, UNC13A, UNC5A, UNC5D, UPF2, UPK3A, UPP2, URB1, USP11, USP22, USP28, USP29, USP48, USP9X, UTP23, UTP3, VAMP2, VASH2, VAX1, VEZF1, VGF, VIP, VKORC1L1, VOPP1, VSNL1, VSTM2A, VSTM2L, VWA5B2, VWC2, VWC2L, VWCE, WDR47, WDR6, WDR74, WHRN, WIF1, WIPF3, WIZ, WNT2, WSCD2, XKR4, XKR7, XXYLT1, YBX2, YDJC, YPEL1, YPEL4, YRDC, YWHAG, ZBTB12, ZBTB16, ZBTB18, ZBTB8B, ZC2HC1A, ZCCHC12, ZCCHC18, ZDBF2, ZDHHC22, ZFP37, ZFP57, ZFP62, ZFP92, ZFPM2, ZFR2, ZIC1, ZIC2, ZIC4, ZMAT4, ZMYM2, ZMYM3, ZNF143, ZNF148, ZNF280C, ZNF280D, ZNF292, ZNF362, ZNF385B, ZNF423, ZNF483, ZNF521, ZNF536, ZNF575, ZNF609, ZNF644, ZNF667, ZNF668, ZNF704, ZNF711, ZNF804A, ZNF804B, ZNF821, ZNRD2, ZPBP, ZSCAN21, ZWINT
Column: ALZ-21-e70830-s005.xlsx-Table_S8-Unnamed_2

Paper: PMC12580855 (part 1 of 2)
